Paper: PMC12873295
Gene lists read by software from the paper's tables and supplementary files (Rummagene). Names were converted to human gene symbols, whatever the organism studied; row order is not kept.

Column: 41398_2025_3792_MOESM2_ESM.xlsx-top_500_MRS-Unnamed_9
Genes (156): ACTR3B, ADAM22, ADARB2, ADNP2, AGMO, ANXA10, ASAH2, ATXN7, AVEN, BRD1, C18orf63, CACNA1E, CALD1, CAPN7, CCDC127, CCDC60, CDYL2, CHTF18, CLIP2, CLPTM1, COLEC12, CREBBP, CTNNA2, CTNNA3, CTNNBL1, CUX2, DAGLB, DCLK2, DCPS, DHRS3, DMAC2L, DMXL2, EGLN3, EIF2B5, ENAH, EPHB1, ERCC6L2, ERH, ESRRG, FAM114A1, FAM120B, FAM227B, FAM78B, FBRSL1, FHL2, FKRP, FNTA, GATA4, GCLC, GJA3, GLB1L2, GMEB2, GRM8, GXYLT2, HACE1, HDAC4, HIC1, HIPK2, HSF2BP, IFFO2, IFT88, KAZN, KCNK9, KLF12, KLF5, LEP, LGI4, LMNA, LONP1, LRRC8E, LSAMP, MACF1, MCF2L, MOV10, MRPL52, MRTFB, MTFR2, MTMR3, MTUS1, MYO18A, MYOM3, MYRF, NCAN, NCS1, NETO2, NF1, NOL4, NPAS3, NRG1, NRG2, NT5M, P2RX7, PACS1, PBX3, PDE10A, PELI1, PLCG2, PLD4, POC1A, PRDM5, PSD3, PSG4, PTBP1, PTK7, RAB8B, RBFOX1, RBM4, RGPD2, RPH3A, S100PBP, SAMD11, SBNO1, SCN8A, SCRN1, SEMA3A, SEMA3F, SERPINA9, SETD2, SIPA1L1, SKI, SLC13A2, SLC35E2B, SLC45A4, SLCO3A1, SMARCA4, SORCS1, SPATA20, SRSF9, ST3GAL5, STC1, STK3, STRBP, SUN1, SV2C, TCF7L1, THADA, TMEM132B, TMEM232, TMOD3, TNFRSF19, TNRC6C, VPS26A, VPS50, VWF, WDPCP, WNT9A, WWP2, XKR6, ZBTB4, ZFP69, ZMYND8, ZNF277, ZNF423, ZNF564, ZNF780A, ZSCAN12

Column: 41398_2025_3792_MOESM3_ESM.xlsx-Sheet1-Unnamed_9
Genes (22): BCS1L, BLZF1, CDC40, CELSR3, CYBA, DSG2, EPHX4, FAM228B, FAM78B, FNDC10, IL5RA, KMT5C, MAVS, MDGA2, MGME1, PCSK5, POC1A, PPP1R35, RBM42, SDHC, SHOC1, ZNF583
